Paper: PMC9897628
Source: Rummagene, which extracts columns of genes from supplementary tables. Genes are given as human symbols even where the study used another organism, and not in the table's order.

Column: 41576_2022_Article_568.nxml--Genetic_feature
Genes (13): AQP7, ARHGAP11B, BOLA2, CCL3L1, FOXP2, HYDIN, NOVA1, SLC22A4, SLC24A5, SLC6A11, SRGAP2, TBC1D3, TBXT
